Paper: PMC12343227
Gene lists read by software from the paper's tables and supplementary files (Rummagene). Names were converted to human gene symbols, whatever the organism studied; row order is not kept.

Column: DataSheet1.docx-3-Degree
Genes (30): AIM2, APBB1IP, ARHGAP9, BCL2A1, BST2, CCL4, CCR7, CORO1A, CSF1R, DOCK2, GMFG, HCLS1, HLA-F, IFIH1, IFIT1, ITGB2, LAPTM5, MX1, MYD88, NCKAP1L, NLRP3, OAS1, OAS2, PARP12, PARVG, RAC2, SAMD9L, SELL, STAT1, TIAM1

Column: DataSheet1.docx-3-Betweenness
Genes (30): ALOX5AP, ARHGAP9, BCL2A1, CCL4, CCR7, CORO1A, CSF1R, DOCK2, FASLG, GIMAP4, GZMK, HCLS1, HLA-DPB1, HLA-F, HMOX1, ITGB2, LAPTM5, MX1, MYD88, NCKAP1L, NLRP3, PRKCH, RAC2, SELL, SLC46A1, STAT1, TCN2, TES, TIAM1, TYMS

Column: DataSheet1.docx-3-Closeness
Genes (30): ALOX5AP, APBB1IP, ARHGAP9, BCL2A1, BST2, CCL4, CCR7, CD83, CORO1A, CSF1R, DOCK2, FASLG, GMFG, GZMK, HCLS1, IFIH1, IFIT1, ITGB2, LAPTM5, LGALS9, MX1, MYD88, NCKAP1L, NLRP3, OAS1, OAS2, PARVG, RAC2, SELL, STAT1

Column: DataSheet1.docx-3-Intersection
Genes (17): ARHGAP9, BCL2A1, CCL4, CCR7, CORO1A, CSF1R, DOCK2, HCLS1, ITGB2, LAPTM5, MX1, MYD88, NCKAP1L, NLRP3, RAC2, SELL, STAT1
